Paper: PMC8043484
Gene lists read by software from the paper's tables and supplementary files (Rummagene). Names were converted to human gene symbols, whatever the organism studied; row order is not kept.

Column: nihpp-2021.04.01.21254789.nxml--Protein
Caption: causal estimates for severe COVID-19 after multiple testing correction (5% false discovery rate (FDR)) (**Table 1**)  Mendelian Randomisation of COVID-19 severity-associated circulating proteins and risk of severe COVID-19EPHB4CCL2LGALS9TNFRSF10AFAS
Genes (5): CCL2 LGALS9 FAS EPHB4 TNFRSF10A
